Source: Rummagene, which extracts columns of genes from supplementary tables. Genes are given as human symbols even where the study used another organism, and not in the table's order.

Genes (2404): AAGAB, AAK1, AAMP, AAR2, AARS1, AASDHPPT, ABCA2, ABCB8, ABCD3, ABCE1, ABCF3, ABHD12, ABHD14A, ABHD14B, ABHD3, ABI1, ABI2, ABLIM1, ABRACL, ACAD8, ACAD9, ACADM, ACADS, ACAP1, ACAT1, ACBD5, ACLY, ACO2, ACOT8, ACP1, ACSF3, ACSL5, ACSS1, ACTB, ACTG1, ACTL6A, ACTR10, ACTR3, ACTR6, ACYP1, ADA, ADAM19, ADAT2, ADD3, ADH5, ADORA2A, ADPRM, ADRM1, ADSS2, AEBP2, AEN, AGL, AGO2, AGPAT3, AHI1, AHNAK, AIMP1, AIP, AK2, AK3, AKAP1, AKAP11, AKAP8, AKAP8L, AKIRIN1, AKT2, AKTIP, ALDH9A1, ALDOA, ALDOC, ALG12, ALG13, ALG3, ALG8, ALKBH5, ALKBH7, AMD1, AMZ2, ANAPC13, ANAPC15, ANAPC16, ANAPC2, ANAPC4, ANAPC5, ANGEL2, ANK3, ANKFY1, ANKH, ANKHD1, ANKRD12, ANKRD13C, ANKRD28, ANKRD36, ANKRD36B, ANKRD36C, ANKRD44, ANKRD49, ANKRD52, ANKRD54, ANKZF1, ANO6, ANO9, ANTXR2, ANXA5, ANXA6, ANXA7, AP1AR, AP1G1, AP1G2, AP1M1, AP2B1, AP2M1, AP3M2, AP5M1, APBA3, APBB1, APBB3, APC, APEH, API5, APOL3, APTX, AQP3, AQR, ARAP2, ARCN1, ARF5, ARFGAP3, ARFGEF1, ARFIP2, ARHGAP15, ARHGAP25, ARHGAP35, ARHGAP45, ARHGDIA, ARHGEF1, ARHGEF3, ARHGEF6, ARID1B, ARID5B, ARIH1, ARL14EP, ARL16, ARL2BP, ARL3, ARL4C, ARL5A, ARL6IP1, ARL6IP6, ARLN, ARMC1, ARMC6, ARMC8, ARMCX3, ARNT, ARPC5, ARRDC3, ASB6, ASCC2, ASCC3, ASF1A, ASH2L, ASNSD1, ASXL2, ATAD1, ATAD2B, ATAD3B, ATE1, ATF1, ATF7IP2, ATG14, ATG5, ATIC, ATOSA, ATP13A1, ATP13A2, ATP1A1, ATP2A3, ATP2B4, ATP5F1A, ATP5F1C, ATP5MC1, ATP5ME, ATP5MK, ATP5PD, ATP5PF, ATP6AP2, ATP6V0E2, ATP6V1C1, ATP6V1G1, ATP6V1H, ATP8B2, ATP9B, ATPAF1, ATR, ATRX, ATXN10, ATXN2L, ATXN3, ATXN7L1, AUTS2, AZIN1, B3GALT6, B3GAT2, B4GALT3, BABAM1, BABAM2, BAD, BAK1, BANP, BARD1, BBS2, BCCIP, BCL11B, BCL2, BCL2L1, BCL2L11, BCL7B, BCL7C, BCL9L, BCOR, BCR, BCS1L, BECN1, BEX2, BICDL1, BIN1, BIN2, BIRC2, BIRC6, BLMH, BLOC1S1, BLTP1, BMAL1, BMS1, BNIP3, BOLA3, BPNT2, BRAP, BRD7, BRD8, BRI3BP, BRPF1, BRWD1, BSG, BTBD1, BTBD10, BTF3, BTF3L4, BTN2A1, BTN3A1, BTN3A3, BUB3, BZW2, C11orf24, C12orf57, C15orf40, C19orf25, C1D, C1GALT1, C1QBP, C1orf35, C21orf91, C22orf39, C2orf69, C6orf62, C9orf78, C9orf85, CAAP1, CAB39, CABIN1, CAD, CALCOCO1, CALHM2, CALM1, CALR, CALU, CAMK2D, CAMK4, CAMLG, CANX, CAP1, CAPN1, CAPN2, CAPN7, CAPRIN1, CAPRIN2, CAPZA2, CAPZB, CARD11, CASP3, CASP6, CASP8, CASP8AP2, CBFA2T2, CBFB, CBLL1, CBX5, CC2D1A, CCAR2, CCDC107, CCDC124, CCDC167, CCDC18, CCDC186, CCDC22, CCDC25, CCDC57, CCDC66, CCDC69, CCDC7, CCDC82, CCDC90B, CCDC91, CCDC93, CCDC97, CCM2, CCNC, CCND2, CCNDBP1, CCNG1, CCNL2, CCR4, CCR6, CCR7, CCSER2, CCT2, CCT4, CCT5, CCT6A, CCT8, CD164, CD2, CD200R1, CD226, CD27, CD28, CD2AP, CD2BP2, CD3D, CD3E, CD4, CD40LG, CD46, CD5, CD52, CD6, CD8B, CD96, CDC123, CDC14A, CDC25B, CDC37, CDC40, CDC42EP3, CDC42SE2, CDK11A, CDK17, CDK4, CDK5RAP1, CDK6, CDKAL1, CDS2, CEBPG, CELF1, CENPT, CEP120, CEP20, CEP250, CEP290, CEP295, CEP57, CEP68, CEP85L, CERK, CERS2, CFAP298, CFAP36, CFAP97, CFL1, CGRRF1, CHCHD1, CHCHD7, CHD1L, CHD3, CHD8, CHFR, CHMP1A, CHMP7, CHPF2, CHRAC1, CHTF8, CHTOP, CHURC1, CIAPIN1, CISD2, CISH, CIZ1, CKAP2, CKS2, CLDND1, CLEC2D, CLINT1, CLIP1, CLIP4, CLK3, CLK4, CLPTM1, CMAS, CMPK1, CMSS1, CMTM3, CMTM7, CNBP, CNN2, CNNM3, CNOT1, CNOT10, CNOT8, CNPY2, CNST, CNTRL, COG2, COG4, COMMD1, COMMD2, COMMD3, COMMD4, COMMD5, COMMD6, COMMD8, COPA, COPB1, COPE, COPG1, COPS2, COPS3, COPS4, COPS5, COPS6, COPZ1, COQ10B, CORO1A, CORO2A, COX11, COX14, COX6A1, COX6C, COX7A2, COX7B, COX7C, COXFA4, CPNE3, CPSF2, CPSF6, CPSF7, CPTP, CRBN, CREB1, CREBZF, CRIP1, CRIP2, CRIPT, CRKL, CRLS1, CRTAP, CRTC1, CRTC3, CRY1, CRYZ, CSDE1, CSE1L, CSK, CSNK2A2, CSTF1, CSTF3, CTC1, CTCF, CTLA4, CTNNB1, CTSA, CUL1, CUL3, CUL4A, CUL4B, CUL9, CWC22, CWC27, CWF19L1, CWF19L2, CXCR3, CXXC1, CYB561A3, CYFIP2, CYLD, CYP4V2, CYTH1, DAG1, DALRD3, DAP3, DARS1, DARS2, DAXX, DAZAP1, DBP, DCAF1, DCAF13, DCAF15, DCAF16, DCAF8, DCK, DCLRE1C, DCP1A, DCPS, DCTD, DCTN1, DCTN2, DCTN4, DCTN5, DCTN6, DDB1, DDB2, DDHD2, DDOST, DDX1, DDX10, DDX18, DDX27, DDX39A, DDX3Y, DDX49, DDX5, DDX50, DDX51, DDX54, DDX55, DDX56, DDX6, DDX60, DEDD2, DEF6, DEGS1, DENND1B, DENND1C, DENND4A, DENND4C, DENR, DERL1, DERL2, DFFA, DGCR2, DGCR6L, DGCR8, DGKA, DGKE, DGLUCY, DHX30, DHX38, DHX9, DIMT1, DIPK1A, DIS3, DIS3L, DIS3L2, DLD, DLG1, DLST, DMAC1, DMAC2, DNAJB1, DNAJB11, DNAJC16, DNAJC19, DNAJC9, DNMT1, DNTTIP2, DOCK10, DOK2, DONSON, DPF2, DPH3, DPH7, DPP4, DPP7, DRAP1, DRG1, DSTN, DTNB, DTWD1, DTYMK, DUS1L, DUS3L, DUSP11, DUSP18, DUT, DYM, DYNC1H1, DYNC1LI1, DYNC1LI2, DYNLT3, DYRK2, DZIP3, EBAG9, EBNA1BP2, ECD, ECI2, ECPAS, EDC4, EDEM3, EED, EEF1E1, EEF2, EEIG1, EFTUD2, EHD1, EHD4, EI24, EID1, EIF1AY, EIF2A, EIF2AK1, EIF2AK2, EIF2B1, EIF2B4, EIF2B5, EIF2S2, EIF3C, EIF3D, EIF3E, EIF3J, EIF3L, EIF3M, EIF4E3, EIF4EBP2, EIF4ENIF1, EIF4G2, EIF4H, ELAVL1, ELK3, ELMO2, ELMOD3, ELOB, ELOF1, ELOVL1, ELP1, ELP2, ELP6, EML3, EML4, EMP3, ENO1, ENO2, ENOPH1, ENOSF1, ENTPD4, ENTR1, EPB41, EPC1, EPHX2, EPRS1, EPS15, ERAL1, ERAP1, ERAP2, ERBIN, ERC1, ERG28, ERI3, ERLEC1, ERN1, ERP27, ERP44, ESYT1, ESYT2, ETFB, ETFDH, ETNK1, ETS1, EVL, EXOC2, EXOC4, EXOC7, EXOSC1, EXOSC10, EXT2, EZR, F5, FAAH2, FAAP100, FAHD2A, FAM107B, FAM120AOS, FAM13B, FAM162A, FAM174C, FAM193A, FAM241A, FAM76A, FAM76B, FAM89B, FARSB, FAS, FASTK, FASTKD2, FASTKD4, FAU, FBH1, FBXL5, FBXO25, FBXO3, FBXO44, FBXO7, FBXW7, FCF1, FCHSD1, FCMR, FDX1, FGFR1OP2, FH, FHIP2B, FIP1L1, FKBP11, FKBP1A, FKBP3, FLNA, FLYWCH2, FN3KRP, FNBP1, FOXJ2, FOXJ3, FPGS, FRMD8, FRY, FTO, FTSJ1, FTSJ3, FUBP1, FUBP3, FYB1, FYCO1, FYN, FYTTD1, G3BP1, G3BP2, GALK2, GALM, GALNT1, GALT, GAN, GANAB, GAPDH, GART, GATA3, GBF1, GBP1, GBP5, GCC2, GCN1, GCNT4, GDI1, GDPD5, GET3, GET4, GFPT1, GGPS1, GHITM, GIMAP1, GIMAP2, GIMAP4, GIMAP6, GIMAP7, GIMAP8, GIPC1, GIT1, GLCCI1, GLO1, GLOD4, GLRX, GLRX3, GLS, GLUD1, GLUD2, GMCL1, GMFB, GMPPA, GNB5, GNL2, GNL3, GNPAT, GOLGA3, GOLGA7, GOLGA8B, GOLPH3, GORASP2, GOT2, GPBP1, GPBP1L1, GPI, GPKOW, GPR155, GPR171, GPR174, GPR183, GPRIN3, GPS1, GPX7, GRAMD1A, GRAP2, GRK6, GRPEL1, GRSF1, GSK3B, GSKIP, GSTK1, GTF2H3, GTF2I, GTF2IRD2B, GTF3C6, GTPBP8, GYPC, H1-3, H2AZ2, H4C3, H6PD, HABP4, HACL1, HADHB, HAPLN3, HARS2, HAT1, HAUS2, HAUS3, HCFC1, HCFC2, HCST, HDAC1, HDAC2, HDDC3, HEATR5B, HELLS, HENMT1, HERC2, HERC6, HERPUD2, HIF1AN, HIGD1A, HIGD2A, HINFP, HINT1, HIPK1, HIVEP2, HK1, HLA-A, HMCES, HMGA1, HMGCR, HMGCS1, HMGN1, HMGN4, HNRNPA1L2, HNRNPC, HNRNPF, HNRNPH2, HNRNPH3, HNRNPK, HNRNPLL, HNRNPM, HNRNPU, HPF1, HPRT1, HPS3, HPS4, HS3ST3B1, HSBP1, HSP90B1, HSPA4, HSPA5, HSPA8, HSPA9, HSPB1, HSPBP1, HSPH1, HTATIP2, HTATSF1, HTRA2, HUWE1, IAH1, IARS1, IARS2, ICAM3, ICOS, IDE, IFI44, IFITM1, IFNAR1, IFRD2, IFT20, IFT25, IGSF8, IKBIP, IKBKE, IKZF5, IL10RA, IL12RB1, IL16, IL27RA, IL2RA, IL2RG, IL32, IL6R, IL6ST, IL7R, ILF2, IMMP1L, IMP3, IMP4, ING3, ING5, INPP4B, INPP5K, INTS11, INTS13, INTS14, INTS15, INTS6L, INTS8, IPCEF1, IPO5, IPO7, IQCB1, IRF3, ISCA2, ISCU, ISG20, ISOC1, IST1, ITFG2, ITGA4, ITGA6, ITGB1, ITGB3BP, ITGB7, ITK, ITM2A, ITPKB, JADE1, JADE2, JAKMIP2, JKAMP, JMY, JPT1, JTB, KANSL3, KARS1, KAT14, KAT6A, KAT7, KATNBL1, KCNA3, KCNN4, KCTD10, KCTD13, KCTD7, KDM1A, KDM5D, KDSR, KEAP1, KIAA0586, KIAA1191, KIF21A, KIF22, KIF2A, KIF3A, KIF3B, KIF5B, KIFAP3, KIN, KIZ, KLF10, KLF12, KLHDC2, KLHL20, KLHL21, KLHL28, KLHL36, KLHL6, KLHL7, KLHL9, KLRG1, KMT2A, KMT5B, KPNA4, KRABD5, KRCC1, KRR1, KRT10, KTN1, KXD1, KYAT3, L3HYPDH, LAMP2, LARS1, LAS1L, LASP1, LATS1, LAX1, LBR, LCK, LCLAT1, LCMT1, LCP1, LDHA, LDHB, LDLRAD4, LDLRAP1, LEF1, LEPROTL1, LFNG, LGALS1, LIG1, LIMD2, LIMS1, LINS1, LIPA, LIX1L, LLGL2, LMBR1, LMBRD1, LMF2, LNPEP, LNPK, LPAR6, LPCAT4, LPXN, LRBA, LRRC14, LRRC37A2, LRRC37B, LRRC40, LRRC8C, LRRC8D, LSM1, LSM3, LSM5, LSM6, LSR, LTBP3, LTBP4, LTN1, LUC7L, LUC7L3, LYPLA1, LYRM1, LYRM7, LYSMD2, M6PR, MACF1, MAD1L1, MAF, MAF1, MAGOHB, MAGT1, MAK16, MAL, MAML2, MAN1A2, MAN2A1, MAN2B1, MAN2B2, MAN2C1, MAP2K1, MAP2K4, MAP3K4, MAP3K5, MAP4K1, MAP4K2, MAP7D3, MAPK6, MAPKAPK5, MAPRE2, MARCHF7, MAT2A, MAT2B, MAVS, MAZ, MBNL1, MBTPS1, MCFD2, MCM3, MCM6, MCM7, MCMBP, MCPH1, MCRIP1, MCRS1, MCUB, MDFIC, MDH1, MDN1, MEAF6, MED1, MED13, MED14, MED16, MED17, MED24, MED29, MEF2D, MEI1, METAP1, METTL14, METTL15, METTL16, METTL17, METTL23, METTL5, MFNG, MFSD1, MFSD11, MFSD6, MGA, MGAT4A, MGAT5, MIA2, MIA3, MICAL2, MICOS10, MICU2, MIGA1, MLEC, MLH1, MLH3, MLST8, MLYCD, MMS19, MOB2, MOGS, MON2, MOV10, MPG, MPHOSPH10, MPHOSPH8, MPHOSPH9, MPI, MPRIP, MPZL3, MRFAP1L1, MRI1, MRPL1, MRPL14, MRPL2, MRPL21, MRPL22, MRPL24, MRPL3, MRPL33, MRPL35, MRPL37, MRPL39, MRPL4, MRPL41, MRPL43, MRPL48, MRPL49, MRPL50, MRPL51, MRPL58, MRPL9, MRPS10, MRPS14, MRPS18A, MRPS26, MRPS30, MRPS31, MRPS5, MSH2, MSMO1, MSTO1, MT-ATP8, MT1F, MTA2, MTAP, MTERF4, MTF2, MTFMT, MTHFD1, MTLN, MTMR1, MTR, MTREX, MTRFR, MTRR, MUS81, MVP, MX1, MYBBP1A, MYC, MYCBP, MYDGF, MYG1, MYO1G, MYO9A, MZF1, MZT1, MZT2A, MZT2B, N4BP2, N4BP2L1, N4BP2L2, NAA16, NAA25, NAA80, NAAA, NAB1, NAE1, NAP1L4, NAPA, NARS1, NASP, NBAS, NBN, NBPF15, NBPF20, NCALD, NCAPD2, NCAPH2, NCBP1, NCBP2, NCBP2AS2, NCK1, NCK2, NCKAP1L, NCOR2, NCSTN, NDFIP1, NDRG3, NDUFA10, NDUFA5, NDUFA8, NDUFB10, NDUFB4, NDUFB8, NDUFB9, NDUFC1, NDUFC2, NDUFS5, NDUFS7, NDUFV1, NECAP2, NEDD1, NEK1, NEK7, NEK9, NELFA, NELFB, NELFCD, NELL2, NF1, NFATC1, NFATC2, NFATC3, NFKB2, NFYC, NGLY1, NHERF1, NINJ2, NIPA2, NIPAL3, NIPSNAP1, NIPSNAP2, NIPSNAP3A, NIT2, NKAPD1, NLRC3, NMRK1, NMT1, NMT2, NOA1, NOB1, NOC2L, NOL11, NOL4L, NOL7, NOL9, NOLC1, NONO, NOP53, NOP56, NOP58, NOSIP, NPAT, NPEPPS, NPLOC4, NPM1, NR1D2, NR1H2, NR2C1, NR2C2, NRAS, NRBP1, NRDE2, NRIP1, NSD3, NSG1, NSMAF, NSMCE2, NSMCE4A, NSMF, NSUN2, NSUN5, NSUN6, NT5C, NT5C2, NT5DC1, NUB1, NUBP2, NUCB1, NUCLEOLIN, NUDCD3, NUDT16L1, NUDT21, NUDT5, NUMA1, NUP107, NUP133, NUP153, NUP160, NUP210, NUP42, NUP43, NUP54, NUP58, NUP88, NUP93, NUP98, NXF1, OCEL1, OCIAD1, OCIAD2, ODC1, ODF2L, ODR4, OGDH, OGFOD1, OPA3, OPTN, ORC2, ORC3, ORC4, ORMDL1, ORMDL2, OS9, OSBPL3, OSBPL8, OST4, OSTM1, OTULINL, OXCT1, OXLD1, OXNAD1, OXR1, P3H1, P4HB, PACS1, PAF1, PAG1, PAICS, PAK2, PAPOLG, PARL, PARP1, PARP10, PARP12, PARP16, PARP6, PARP8, PARP9, PASK, PATJ, PBRM1, PBX4, PBXIP1, PCCB, PCED1A, PCED1B, PCF11, PCID2, PCNA, PCNP, PCNT, PCNX2, PCYT2, PDCD10, PDCD11, PDCD4, PDCD5, PDCD6, PDCD6IP, PDE12, PDE4D, PDE7A, PDHA1, PDIA3, PDIA4, PDK1, PDK3, PDLIM2, PDP1, PDRG1, PDS5A, PER2, PEX1, PEX11B, PEX19, PFDN4, PFKL, PFKP, PGAP2, PGK1, PGM1, PHACTR2, PHB1, PHF10, PHF11, PHF3, PHIP, PHKA2, PHPT1, PHTF2, PI16, PI4KB, PIAS1, PIAS2, PIBF1, PIGC, PIGL, PIGS, PIGU, PIH1D1, PIK3IP1, PIK3R4, PIK3R5, PIM1, PIM2, PIM3, PIN1, PIN4, PIP4K2C, PITPNB, PKIA, PLBD2, PLCD1, PLCG1, PLEKHB2, PLEKHF1, PLEKHJ1, PLGRKT, PLP2, PMPCB, PMS1, PMVK, PNMA1, PNPT1, PNRC2, POC1B, POGK, POGLUT1, POGZ, POLD2, POLDIP3, POLE3, POLK, POLR1D, POLR2B, POLR2C, POLR2D, POLR2H, POLR2I, POLR2K, POLRMT, POM121, POM121C, POMGNT1, POP5, PPA2, PPHLN1, PPIB, PPID, PPIL2, PPIL4, PPM1G, PPM1K, PPM1M, PPP1CA, PPP1CC, PPP1R12A, PPP1R2, PPP1R21, PPP1R7, PPP2CA, PPP2R1A, PPP2R2D, PPP2R5A, PPP2R5E, PPP3CC, PPP4R3A, PPP4R3B, PPP5C, PPP6C, PPP6R1, PPTC7, PPWD1, PRCC, PRDM1, PRDX1, PRDX2, PRDX3, PREB, PRELID3B, PRKAA1, PRKAB1, PRKACB, PRKAR1A, PRKCA, PRKCH, PRKCI, PRKCQ, PRKDC, PRMT7, PRNP, PRORP, PROSER1, PRP4K, PRPF39, PRPF4, PRPF40A, PRPF6, PRPSAP1, PRPSAP2, PRR14L, PRR5, PSIP1, PSMA1, PSMA3, PSMB7, PSMC6, PSMD1, PSMD10, PSMD12, PSMD13, PSMD14, PSMD3, PSMD5, PSMD6, PSME3, PSMF1, PSMG4, PSPH, PTAR1, PTBP2, PTDSS1, PTER, PTGER2, PTGER4, PTGES2, PTGES3, PTOV1, PTPA, PTPN7, PTPRA, PTPRC, PTPRJ, PUM1, PUM3, PWP1, PYCR2, PYGO2, PYHIN1, PYM1, PYURF, QDPR, R3HDM1, RAB10, RAB18, RAB1B, RAB21, RAB22A, RAB37, RAB3GAP1, RAB5IF, RAB6A, RABGAP1L, RABIF, RABL2B, RABL3, RAD23A, RAD50, RAD51C, RAE1, RALGAPB, RALGDS, RAMAC, RAP2C, RAPGEF6, RARS1, RARS2, RASAL3, RASGRP1, RASSF5, RASSF7, RB1, RB1CC1, RBBP4, RBBP7, RBL2, RBM14, RBM15B, RBM3, RBM38, RBM42, RBM6, RBMX, RBMX2, RBMXL1, RBPJ, RCAN3, RCBTB2, RCN2, RCSD1, RDH11, RECQL, REPS1, RESF1, REST, RETREG1, RETSAT, REV1, REXO2, RFX5, RGS14, RHOF, RHOH, RHOT2, RIC8A, RIF1, RIGI, RIOK1, RIPOR2, RLF, RLIG1, RMC1, RMDN1, RMP64, RNASEH2B, RNF11, RNF113A, RNF125, RNF167, RNF19A, RNF2, RNF214, RNF220, RNF26, RNF34, RNF38, RNF40, RNF41, RNF7, RNF8, RNFT1, RNMT, RNPEPL1, RO60, RORA, RPA1, RPA3, RPIA, RPL10A, RPL11, RPL12, RPL13, RPL13A, RPL14, RPL17, RPL18, RPL19, RPL22, RPL23A, RPL24, RPL26, RPL27, RPL28, RPL30, RPL31, RPL32, RPL34, RPL35, RPL35A, RPL36, RPL36AL, RPL37, RPL37A, RPL38, RPL39, RPL4, RPL41, RPL8, RPLP1, RPLP2, RPN1, RPN2, RPP25L, RPP30, RPP38, RPRD2, RPS12, RPS13, RPS14, RPS15, RPS15A, RPS16, RPS19, RPS20, RPS21, RPS23, RPS25, RPS27, RPS27A, RPS27L, RPS28, RPS29, RPS3, RPS3A, RPS4Y1, RPS6, RPS6KA5, RPS6KB1, RRM1, RRP1B, RSAD1, RSL1D1, RSRP1, RSU1, RTCA, RTL10, RUNX2, RUVBL2, RWDD1, S1PR1, S1PR2, SACM1L, SAE1, SAFB, SAMD3, SAMD9, SAMD9L, SAMM50, SARAF, SART3, SASH3, SAT2, SBF1, SBNO1, SCAMP2, SCAPER, SCFD1, SCML4, SCP2, SCRN3, SCYL1, SDAD1, SDHA, SDR39U1, SEC11A, SEC11C, SEC13, SEC22A, SEC22C, SEC23A, SEC23B, SEC24C, SEC31A, SEC31B, SEC61A1, SEC61B, SEC61G, SEL1L, SELENOF, SELENOW, SELL, SELPLG, SENP7, SEPHS1, SEPHS2, SEPTIN1, SEPTIN6, SERBP1, SERINC1, SERINC3, SERINC5, SESN3, SETD3, SETX, SF3B3, SF3B4, SFI1, SFMBT1, SFPQ, SFXN1, SGF29, SGPL1, SGSH, SGTA, SGTB, SH2B1, SH2D1A, SH2D2A, SH2D3A, SH3KBP1, SHARPIN, SHC1, SHISAL2A, SHLD2, SHMT2, SIAH2, SIGMAR1, SIRAL2, SIRPG, SIRT6, SIT1, SKA2, SKAP1, SKIC3, SKIC8, SKP1, SLAMF1, SLAMF6, SLBP, SLC16A7, SLC20A1, SLC20A2, SLC25A12, SLC25A16, SLC25A38, SLC25A42, SLC25A44, SLC25A46, SLC30A7, SLC35A4, SLC35E2B, SLC35F2, SLC35H1, SLC38A1, SLC38A10, SLC38A2, SLC39A13, SLC39A8, SLC46A3, SLC4A7, SLC61A1, SLC66A3, SLC71A1, SLC71A2, SLC75A1, SLC7A6, SLC9A8, SLC9A9, SLF1, SLFN12L, SLFN13, SLFN5, SLMAP, SLU7, SMAD2, SMAD3, SMAGP, SMAP1, SMARCA2, SMARCA4, SMARCC2, SMC3, SMC4, SMG9, SMIM19, SMNDC1, SMPD4, SMS, SMURF2, SMYD2, SNAP29, SND1, SNRNP200, SNRNP35, SNRNP40, SNRNP48, SNRPA, SNRPB2, SNRPD1, SNRPD2, SNRPF, SNRPN, SNTB2, SNX13, SNX20, SNX27, SNX30, SNX4, SNX6, SOAT1, SOD1, SORBS3, SP140L, SP4, SPATS2L, SPCS1, SPCS2, SPDYE1, SPDYE16, SPDYE18, SPDYE3, SPOCK2, SPPL2A, SPPL3, SPTAN1, SPTLC1, SRCAP, SRM, SRP68, SRP9, SRSF1, SRSF10, SRSF5, SRSF8, SRSF9, SSB, SSR2, SSU72, ST13, ST6GAL1, ST8SIA4, STAG1, STAM, STAMBPL1, STARD7, STAT1, STAT4, STAT5A, STAT5B, STIM1, STING1, STK10, STK17A, STK24, STK25, STN1, STRAP, STRIP1, STT3A, STT3B, STUB1, STX12, STX17, STX18, STXBP3, SUB1, SUCLA2, SUCLG1, SUCLG2, SUGP1, SUGT1, SUMF1, SUMO3, SUN1, SUN2, SUPT3H, SUPT7L, SUSD3, SUZ12, SVBP, SYNCRIP, SYNE2, SYPL1, SYT11, SYTL1, SZRD1, TAB1, TAB2, TACC3, TACO1, TAF11, TAF1B, TAF1D, TAF3, TAF6, TAF9B, TAGAP, TANK, TARS3, TASOR, TASOR2, TAX1BP1, TBC1D10C, TBC1D20, TBC1D4, TBC1D5, TBCD, TBCK, TBL1XR1, TBL3, TBP, TC2N, TCEA1, TCEAL8, TCF12, TCF7, TCHP, TCP1, TCTN3, TECR, TERF2, TESPA1, TEX264, TFAM, TFDP1, TGDS, TGFBR1, TGFBR2, TGFBRAP1, TGS1, THAP1, THAP11, THAP12, THAP3, THAP4, THAP7, THEM4, THOC1, THOC2, THOC3, THOC7, TIA1, TIGIT, TIMCC, TIMM10, TIMM10B, TIMM23, TIMM23B, TIPRL, TKFC, TLE5, TLK1, TM9SF2, TM9SF4, TMA16, TMBIM4, TMBIM6, TMC6, TMC8, TMCC1, TMCO1, TMED2, TMED3, TMED4, TMED5, TMEM101, TMEM106B, TMEM116, TMEM123, TMEM126B, TMEM128, TMEM131L, TMEM140, TMEM156, TMEM167B, TMEM168, TMEM18, TMEM183A, TMEM204, TMEM209, TMEM214, TMEM230, TMEM243, TMEM263, TMEM267, TMEM43, TMEM60, TMEM63A, TMEM9B, TMPO, TMSB10, TMTC3, TMX1, TMX4, TNFAIP8, TNFRSF10A, TNFRSF25, TNFRSF4, TNFSF8, TNIK, TNIP2, TNPO1, TNPO3, TNRC6A, TNRC6C, TOM1, TOMM20, TOMM5, TOMM7, TOMM70, TOP2B, TOR1A, TOR1AIP1, TOX, TOX4, TP53I11, TP53I13, TPCN1, TPGS2, TPM3, TPM4, TPR, TPRKB, TRABD, TRABD2A, TRADD, TRAF1, TRAF3IP3, TRAF5, TRAFD1, TRAM1, TRANK1, TRAPPC1, TRAPPC13, TRAPPC2L, TRAT1, TRERF1, TRIB2, TRIM22, TRIM4, TRIM52, TRIP11, TRIP4, TRMO, TRMT1, TRMT10B, TRMT2B, TRMT6, TRMT61B, TRPM7, TRPT1, TRPV2, TRUB2, TSC1, TSC2, TSEN54, TSHZ1, TSLIG3C, TSN, TSNAX, TSPAN14, TSPAN18, TSPAN31, TSPAN5, TSPYL2, TSPYL4, TSR3, TTC13, TTC19, TTC39C, TTL, TTLL5, TTN, TUBA4A, TUFM, TULP4, TUT4, TWF1, TWF2, TXK, TXLNA, TXNDC11, TXNDC12, TXNDC15, TXNDC9, TXNIP, TXNL1, TXNRD1, TYSND1, U2AF1, U2AF1L4, U2AF2, UBA1, UBA6, UBA7, UBAC2, UBAP1, UBAP2L, UBASH3A, UBC, UBE2D2, UBE2D3, UBE2I, UBE2L3, UBE2N, UBE2Q2, UBE2V2, UBE2Z, UBE3A, UBIAD1, UBL3, UBL4A, UBL5, UBLCP1, UBQLN2, UBR1, UBXN1, UBXN4, UCHL5, UCP2, UFD1, UFL1, UHMK1, UIMC1, ULK2, ULK3, UMAD1, UMPS, UNC45A, UNC50, UNG, UQCC1, UQCR11, UQCRC1, UQCRQ, URGCP, USB1, USP1, USP14, USP16, USP20, USP33, USP36, USP39, USP4, USP42, USP5, USP53, USP9X, USPL1, UTP18, UTP4, UTY, UXS1, UXT, VAMP1, VAMP4, VAPB, VBP1, VCF1, VCP, VDAC3, VEZT, VOPP1, VPS13C, VPS13D, VPS26A, VPS26C, VPS33A, VPS35, VPS35L, VPS36, VPS45, VPS4A, VPS4B, VPS50, VPS51, VPS8, VRK1, VRK2, VRK3, VTA1, WAPL, WASHC2C, WASHC5, WASL, WBP11, WDR1, WDR20, WDR37, WDR43, WDR48, WDR53, WDR54, WDR6, WDR7, WDR75, WDR76, WDTC1, WNK1, WRNIP1, WTAP, WWOX, WWP1, XIAP, XPA, XPC, XPNPEP1, XPOT, XPR1, XRCC5, XRCC6, XYLT2, YAF2, YDJC, YEATS4, YIF1A, YIPF4, YIPF5, YLPM1, YME1L1, YTHDF1, YWHAH, YWHAQ, YWHAZ, YY1AP1, ZAP70, ZBTB1, ZBTB2, ZBTB25, ZBTB35, ZBTB38, ZC3H12D, ZC3H14, ZC3H18, ZC3H7A, ZC3H8, ZCCHC10, ZCCHC8, ZCRB1, ZDHHC11B, ZDHHC12, ZDHHC16, ZDHHC3, ZDHHC6, ZDHHC7, ZFAND1, ZFAND2B, ZFC3H1, ZFP14, ZFP36L1, ZFP36L2, ZFY, ZFYVE19, ZFYVE27, ZFYVE28, ZGPAT, ZHX2, ZKSCAN8, ZMAT3, ZMYM5, ZNF101, ZNF12, ZNF121, ZNF143, ZNF146, ZNF195, ZNF211, ZNF217, ZNF224, ZNF236, ZNF264, ZNF266, ZNF317, ZNF32, ZNF326, ZNF33B, ZNF407, ZNF430, ZNF445, ZNF506, ZNF507, ZNF512, ZNF514, ZNF548, ZNF557, ZNF562, ZNF592, ZNF622, ZNF654, ZNF687, ZNF688, ZNF721, ZNF75A, ZNF766, ZNF791, ZNF800, ZNF814, ZNF831, ZNF875, ZNFX1, ZNHIT6, ZRANB2, ZRSR2, ZSCAN18
Column: NIHMS1624031-supplement-1624031_Supp_Tab4.xlsx-Cluster_38_SS2-CD4_Memory_Effector_T
Caption: SCN7A and glutamate receptor GRIA1 suggest alveolar fibroblasts are excitable cells with glutamatergic input (**Supplementary Table 4**)

Paper: PMC7704697 (part 20 of 30)
